Paper: PMC5517040 (part 26 of 40)
Gene lists read by software from the paper's tables and supplementary files (Rummagene). Names were converted to human gene symbols, whatever the organism studied; row order is not kept.

Column: pcbi.1005633.s012.xlsx-Table_S10-Unnamed_188
Caption: There are 82 stage III samples (Table 1), from which 82 sDNBs were identified (**S10 Table**)  The genes of sDNB of every sample in stage III for THCA.(XLSX)  Click here for additional data file
Genes (27): LDLRAD4, MMP7, ECE1, PCDHB2, GLT1D1, SYT12, PNMT, COL7A1, CPT1C, CYP4Z1, SERPINA1, FRMD5, GABRB2, STRA6, AHSG, SYTL5, SPRR2D, SLC34A2, IGFBP2, LRATD1, IGFL1, ADGRF4, MTMR11, LGALS7B, CCL1, CACNG1, TMPRSS4

Column: pcbi.1005633.s012.xlsx-Table_S10-Unnamed_189
Caption: There are 82 stage III samples (Table 1), from which 82 sDNBs were identified (**S10 Table**)  The genes of sDNB of every sample in stage III for THCA.(XLSX)  Click here for additional data file
Genes (26): COL11A1, GAP43, FAM171A2, SERPINA1, PRSS1, B3GNT3, SEZ6L2, KCNT1, BIRC7, SAA2, KRT15, SLPI, DMBX1, HMGA2, BAIAP3, SPTBN2, PROS1, NRP2, ITGA2, KRT6B, ESPN, RXRG, ACTBL2, RNASE7, TM6SF2, LCN6

Column: pcbi.1005633.s012.xlsx-Table_S10-Unnamed_190
Caption: There are 82 stage III samples (Table 1), from which 82 sDNBs were identified (**S10 Table**)  The genes of sDNB of every sample in stage III for THCA.(XLSX)  Click here for additional data file
Genes (29): TMPRSS4, MROH6, SFN, ADAMTS12, ADCY8, LIPH, SEZ6L2, VGLL1, PRR15, MMP7, FUT3, SLC34A2, CTSC, ADRB3, SLC27A6, LHFPL5, GPR87, OR4D10, GJB3, AMACR, MSR1, NECTIN4, NXNL2, MRC2, SCG5, IGFL1, SLIT1, FN1, SPRR1B

Column: pcbi.1005633.s012.xlsx-Table_S10-Unnamed_191
Caption: There are 82 stage III samples (Table 1), from which 82 sDNBs were identified (**S10 Table**)  The genes of sDNB of every sample in stage III for THCA.(XLSX)  Click here for additional data file
Genes (27): ADCY8, TMEM145, KLK6, C1QTNF12, CLDN16, PTPRU, MYO18B, TMPRSS6, SPRR1B, B3GNT8, APOA2, SLC6A20, KANK4, GRIN1, STRA6, SFN, ALDH3B1, TACSTD2, INAVA, CACNG4, HMGA2, ABCA12, PTGFRN, SMOX, CRLF1, XPR1, ADGRE1

Column: pcbi.1005633.s012.xlsx-Table_S10-Unnamed_192
Caption: There are 82 stage III samples (Table 1), from which 82 sDNBs were identified (**S10 Table**)  The genes of sDNB of every sample in stage III for THCA.(XLSX)  Click here for additional data file
Genes (28): LRATD1, GDF3, FNDC4, APOB, SRCIN1, SYT1, UNC5CL, ASPHD1, SYT12, AWAT2, PDLIM4, GRHL3, TMEM40, KCNJ2, LRRN4, ANXA8L1, DRAM1, TMT1B, CLDN10, KCNQ3, PSG1, ALOX5, GUCA1A, HS6ST2, TMPRSS6, MMP7, SP8, LIPH

Column: pcbi.1005633.s012.xlsx-Table_S10-Unnamed_193
Caption: There are 82 stage III samples (Table 1), from which 82 sDNBs were identified (**S10 Table**)  The genes of sDNB of every sample in stage III for THCA.(XLSX)  Click here for additional data file
Genes (28): RDH5, MRC2, CST1, TMEM63B, SPTBN2, SLC6A11, AHNAK2, NIPAL4, PLPPR3, B3GNT3, TRIM29, PKIB, ISYNA1, TACSTD2, RTBDN, CYP26A1, FAT2, VGLL1, MFGE8, ACTBL2, VTCN1, LAMB3, KCNQ3, DCSTAMP, CLDN10, BRSK1, OBP2B, SPRR2D

Column: pcbi.1005633.s012.xlsx-Table_S10-Unnamed_194
Caption: There are 82 stage III samples (Table 1), from which 82 sDNBs were identified (**S10 Table**)  The genes of sDNB of every sample in stage III for THCA.(XLSX)  Click here for additional data file
Genes (28): ABCC12, TACSTD2, TMPRSS4, NOX4, KCP, SYT12, IQGAP3, SULT4A1, TMEM92, KLK6, TIAM1, C1QL2, CD177, C1QTNF12, KLK11, TRPC5, SPOCK2, ITGA2, S100A6, PRSS23, LCN2, REN, LAMC2, TREM1, RIN1, SFN, ST6GALNAC5, EPHA10

Column: pcbi.1005633.s012.xlsx-Table_S10-Unnamed_195
Caption: There are 82 stage III samples (Table 1), from which 82 sDNBs were identified (**S10 Table**)  The genes of sDNB of every sample in stage III for THCA.(XLSX)  Click here for additional data file
Genes (27): RNF183, SLC20A1, ESPN, SPTBN2, CATSPER1, PCDHA3, PROS1, LRATD1, AGRP, HCN4, CACNG4, PTPRN, GJB3, B3GNT3, CDH6, DAW1, B3GNT7, GDF15, LRP4, HPCAL4, IGFL2, PRND, HES2, MCEMP1, EPHB3, ATRNL1, GJA4

Column: pcbi.1005633.s012.xlsx-Table_S10-Unnamed_196
Caption: There are 82 stage III samples (Table 1), from which 82 sDNBs were identified (**S10 Table**)  The genes of sDNB of every sample in stage III for THCA.(XLSX)  Click here for additional data file
Genes (26): B3GNT8, PLAU, TESC, SLC34A2, PODNL1, S100A11, CD55, TBC1D2, BAIAP3, TACSTD2, PROS1, SPOCK3, IVL, TMPRSS4, CHAT, AQP8, CNGA3, SYT12, GDF15, SYTL5, ADAMTS14, COL16A1, EPHA10, NGEF, CAVIN4, ASPHD1

Column: pcbi.1005633.s012.xlsx-Table_S10-Unnamed_197
Caption: There are 82 stage III samples (Table 1), from which 82 sDNBs were identified (**S10 Table**)  The genes of sDNB of every sample in stage III for THCA.(XLSX)  Click here for additional data file
Genes (27): STAC, CD1A, ALOX5, PPP1R1B, KCNQ3, ASPHD1, GABRB2, DMP1, APCDD1L, FUT6, SLC6A20, CHST2, BNC1, IGFBP2, PRLR, SRPX2, VGLL1, CSF2, ST6GALNAC5, CFI, SDK1, SPOCK1, TM4SF4, SIGLEC6, DPP4, LOXL2, FPR2

Column: pcbi.1005633.s012.xlsx-Table_S10-Unnamed_198
Caption: There are 82 stage III samples (Table 1), from which 82 sDNBs were identified (**S10 Table**)  The genes of sDNB of every sample in stage III for THCA.(XLSX)  Click here for additional data file
Genes (25): PPP1R1B, ESPN, KRT15, ATP10B, LPCAT1, SCEL, ALDH1A3, HSD17B2, CSF2, CTHRC1, FAM178B, MYRF, GABRB2, HMGA2, DPP4, TMEM92, INAVA, CD276, SATB2, VWA5B2, S100B, CD164L2, MMP13, ST6GALNAC5, APLN

Column: pcbi.1005633.s012.xlsx-Table_S10-Unnamed_199
Caption: There are 82 stage III samples (Table 1), from which 82 sDNBs were identified (**S10 Table**)  The genes of sDNB of every sample in stage III for THCA.(XLSX)  Click here for additional data file
Genes (26): HAPLN1, HMGA2, ACTBL2, SEZ6L2, KLK7, ICAM5, IVL, CDKN2B, LRG1, FN1, PIEZO2, PROS1, ZIC1, SHROOM4, SPRR1B, TMEM92, SPTB, LCN2, IGFL2, C1QL1, GABRB2, SLC6A20, PRSS1, CNTNAP4, HRK, GPR87

Column: pcbi.1005633.s012.xlsx-Table_S10-Unnamed_200
Caption: There are 82 stage III samples (Table 1), from which 82 sDNBs were identified (**S10 Table**)  The genes of sDNB of every sample in stage III for THCA.(XLSX)  Click here for additional data file
Genes (27): VGLL1, CAMK2N1, GALNT5, OTUB2, TMEM92, SPINT1, TMEM41A, ARSI, NECTIN4, FN1, AHNAK2, SLC34A2, NOX1, EPHB3, SFTPB, IGFL2, HSD3B7, NOD1, SLC45A2, ADAMTS14, PDLIM4, WNT5A, RASD2, TMPRSS6, BAIAP3, NAPSA, ABRA

Column: pcbi.1005633.s012.xlsx-Table_S10-Unnamed_201
Caption: There are 82 stage III samples (Table 1), from which 82 sDNBs were identified (**S10 Table**)  The genes of sDNB of every sample in stage III for THCA.(XLSX)  Click here for additional data file
Genes (25): TMPRSS4, NECTIN4, ICAM5, NAPSA, ST6GALNAC5, PLCD3, FABP6, DMBX1, LRATD1, MXRA8, GAP43, LAMA3, KRT19, SLC18A3, ABCA12, LPAR5, ESPN, SYT12, LIPH, PLBD1, C2CD4A, SERPINA1, GJB3, TMPRSS6, PRLHR

Column: pcbi.1005633.s012.xlsx-Table_S10-Unnamed_202
Caption: There are 82 stage III samples (Table 1), from which 82 sDNBs were identified (**S10 Table**)  The genes of sDNB of every sample in stage III for THCA.(XLSX)  Click here for additional data file
Genes (22): NKAIN4, GABRB2, GJB3, GDF15, RXRG, NPC2, RNF183, ABCA12, TMEM92, GCKR, MDFI, PNCK, ECM1, GRHL3, SYTL5, TMPRSS6, CLIP3, XDH, DCSTAMP, HLA-G, FN1, COL8A2

Column: pcbi.1005633.s012.xlsx-Table_S10-Unnamed_203
Caption: There are 82 stage III samples (Table 1), from which 82 sDNBs were identified (**S10 Table**)  The genes of sDNB of every sample in stage III for THCA.(XLSX)  Click here for additional data file
Genes (26): TACSTD2, COL13A1, CDH3, HCN4, B3GNT6, XDH, FAP, XKRX, MBOAT7, SCEL, SLC18A3, KLK7, ADCY8, LEMD1, EPHA10, ADAMTS14, SYTL5, CLEC3A, QPCT, ELFN2, AHNAK2, FAM178B, HNF1B, MROH6, MUC21, CDKN2A

Column: pcbi.1005633.s012.xlsx-Table_S10-Unnamed_204
Caption: There are 82 stage III samples (Table 1), from which 82 sDNBs were identified (**S10 Table**)  The genes of sDNB of every sample in stage III for THCA.(XLSX)  Click here for additional data file
Genes (24): NECTIN4, TMPRSS6, CLU, PLCD3, ADCY8, SFTPA2, FN1, CST5, KCNN4, MEGF11, PODNL1, KISS1R, GABRB2, SMYD1, SERPINA1, STRA6, CPN2, NAPSA, ST8SIA2, KLHDC8A, CARD18, SOX11, SPTBN2, ZNF883

Column: pcbi.1005633.s012.xlsx-Table_S10-Unnamed_205
Caption: There are 82 stage III samples (Table 1), from which 82 sDNBs were identified (**S10 Table**)  The genes of sDNB of every sample in stage III for THCA.(XLSX)  Click here for additional data file
Genes (24): B3GNT3, DMBX1, INSRR, AHNAK2, PSG8, PMEPA1, PODNL1, TM4SF4, TMEM59L, TMPRSS4, CLDN10, OR4D10, SEZ6L2, IVL, BNC1, CATSPER1, EPHA10, PROS1, SLC18A3, C1QTNF12, CRCT1, CST1, TM4SF1, ADRB3

Column: pcbi.1005633.s012.xlsx-Table_S10-Unnamed_206
Caption: There are 82 stage III samples (Table 1), from which 82 sDNBs were identified (**S10 Table**)  The genes of sDNB of every sample in stage III for THCA.(XLSX)  Click here for additional data file
Genes (21): CRHR2, LAMB3, UPK1B, CLDN10, FRMD5, MRC2, SIGLEC15, TMPRSS6, TMEM184A, PSG3, SMIM24, CCL24, CD55, ARSI, LIPH, ELFN2, ST6GALNAC5, CGB7, HMGA2, SRPX2, SFN

Column: pcbi.1005633.s012.xlsx-Table_S10-Unnamed_207
Caption: There are 82 stage III samples (Table 1), from which 82 sDNBs were identified (**S10 Table**)  The genes of sDNB of every sample in stage III for THCA.(XLSX)  Click here for additional data file
Genes (24): CCDC42, STMN2, SPTBN2, SEZ6L2, SLC34A2, SYT1, SLC18A3, GAP43, CTHRC1, FRMD5, SCG5, IGFL2, CLDN10, SLC6A20, IVL, ANKRD34A, BNC1, KLK7, SERPINB4, LHX1, BAMBI, NECTIN4, GFAP, FABP3

Column: pcbi.1005633.s012.xlsx-Table_S10-Unnamed_208
Caption: There are 82 stage III samples (Table 1), from which 82 sDNBs were identified (**S10 Table**)  The genes of sDNB of every sample in stage III for THCA.(XLSX)  Click here for additional data file
Genes (22): ST6GALNAC5, MMP7, LIPH, LAMB3, PNPLA5, NTM, VTCN1, IGFBP6, GRB7, CACNG4, SYT1, TMPRSS4, ADAMTS14, MS4A15, IVL, ROS1, PRSS21, PLAU, FIMP1, LRG1, ELFN2, PDZK1IP1

Column: pcbi.1005633.s012.xlsx-Table_S10-Unnamed_209
Caption: There are 82 stage III samples (Table 1), from which 82 sDNBs were identified (**S10 Table**)  The genes of sDNB of every sample in stage III for THCA.(XLSX)  Click here for additional data file
Genes (22): SPOCD1, SERPINB2, PDLIM4, TMT1B, ITGB4, FNDC4, PHYHIP, KRT6A, CTXN1, SYN1, FAM184B, PRSS1, GJB3, FN1, COL10A1, CLRN3, HOXA11, LY6D, GABRB2, SERPINA6, HMGA2, LIPH

Column: pcbi.1005633.s012.xlsx-Table_S10-Unnamed_210
Caption: There are 82 stage III samples (Table 1), from which 82 sDNBs were identified (**S10 Table**)  The genes of sDNB of every sample in stage III for THCA.(XLSX)  Click here for additional data file
Genes (20): CCL20, ADCY8, KLK6, AMIGO2, PPP1R1B, DCSTAMP, ASPHD1, RDH5, CYP2S1, GRHL3, CCL26, SPTBN2, TIMP1, GDF15, SCN2A, IVL, MCF2, WDR64, LCN8, COL2A1

Column: pcbi.1005633.s012.xlsx-Table_S10-Unnamed_211
Caption: There are 82 stage III samples (Table 1), from which 82 sDNBs were identified (**S10 Table**)  The genes of sDNB of every sample in stage III for THCA.(XLSX)  Click here for additional data file
Genes (23): DAW1, LY6D, SRCIN1, ADAMTS14, OR13D1, SPRR1B, SVOPL, KRT5, KRT6C, ECM1, GDF15, CAMK2N1, TRIM63, LAMB3, SPINT1, ATP10B, OR9A4, NECTIN4, KCNQ3, EPHX3, TM4SF4, SLC34A2, FN1

Column: pcbi.1005633.s012.xlsx-Table_S10-Unnamed_212
Caption: There are 82 stage III samples (Table 1), from which 82 sDNBs were identified (**S10 Table**)  The genes of sDNB of every sample in stage III for THCA.(XLSX)  Click here for additional data file
Genes (22): LAMA3, KLK7, ALB, TMPRSS6, PDZK1IP1, SAA4, PRR15, SFN, GOLT1A, HCN4, NOX4, B3GNT3, IGFL1, EGFL6, CFAP161, SYN1, VTCN1, S100B, ADAMTS14, B3GNT8, FPR2, FSTL4

Column: pcbi.1005633.s012.xlsx-Table_S10-Unnamed_213
Caption: There are 82 stage III samples (Table 1), from which 82 sDNBs were identified (**S10 Table**)  The genes of sDNB of every sample in stage III for THCA.(XLSX)  Click here for additional data file
Genes (22): LHB, LIPH, NECTIN4, CD276, OR4D10, FUT3, TMT1B, DPP4, NT5E, LRRC15, KIAA1549L, FRMD5, BAIAP3, DCSTAMP, KLK7, ITPKA, KLK12, SLPI, CLDN10, TGM2, SYT12, COL1A1

Column: pcbi.1005633.s012.xlsx-Table_S10-Unnamed_214
Caption: There are 82 stage III samples (Table 1), from which 82 sDNBs were identified (**S10 Table**)  The genes of sDNB of every sample in stage III for THCA.(XLSX)  Click here for additional data file
Genes (22): COMP, SYTL5, B3GNT3, NTRK3, VGLL1, BEST4, B3GNT8, PROS1, PLAU, TRDN, SERPINB3, TP63, IGFL2, ITGA3, CXCL14, SLIT1, BNIP5, SLC18A3, ALOX15B, SLC30A3, NECTIN4, VTCN1

Column: pcbi.1005633.s012.xlsx-Table_S10-Unnamed_215
Caption: There are 82 stage III samples (Table 1), from which 82 sDNBs were identified (**S10 Table**)  The genes of sDNB of every sample in stage III for THCA.(XLSX)  Click here for additional data file
Genes (20): SERPINA1, ICAM5, PPP1R1B, SP8, FN1, MRC2, CALML5, TCN1, PNPLA5, SLC18A3, TMEM184A, CRCT1, AMIGO2, CHST11, SDK1, TMEM92, PTGER1, AHNAK2, EPYC, DAW1

Column: pcbi.1005633.s012.xlsx-Table_S10-Unnamed_216
Caption: There are 82 stage III samples (Table 1), from which 82 sDNBs were identified (**S10 Table**)  The genes of sDNB of every sample in stage III for THCA.(XLSX)  Click here for additional data file
Genes (19): CDH13, APCDD1L, PROS1, SLC34A2, AHNAK2, IGFL3, SRCIN1, XKR3, PLA2G2E, B4GALT6, B3GNT3, NAPSA, SPRR1B, SYTL5, SFN, TMPRSS6, BMP1, CACNA1E, HRH1

Column: pcbi.1005633.s012.xlsx-Table_S10-Unnamed_217
Caption: There are 82 stage III samples (Table 1), from which 82 sDNBs were identified (**S10 Table**)  The genes of sDNB of every sample in stage III for THCA.(XLSX)  Click here for additional data file
Genes (21): FXYD3, IVL, ITGA2, CEMIP, PLAU, HCN4, KRT15, NFE2L3, KLK6, KIAA1549L, VTCN1, KLK7, TMT1B, RNASE2, KCNH3, KRT16, ZFP42, OSCAR, ADCY8, FN1, ARSI

Column: pcbi.1005633.s012.xlsx-Table_S10-Unnamed_218
Caption: There are 82 stage III samples (Table 1), from which 82 sDNBs were identified (**S10 Table**)  The genes of sDNB of every sample in stage III for THCA.(XLSX)  Click here for additional data file
Genes (20): ANO7, LAMB3, CDC42EP1, GRHL3, TMEM184A, ST6GALNAC5, ELFN2, ATP2A1, KCNJ2, GABRB2, B3GNT3, SYT12, ALDH1A3, EPHA10, OLAH, ADAMTS18, TMPRSS6, MUC1, NICOL1, FRMD5

Column: pcbi.1005633.s012.xlsx-Table_S10-Unnamed_219
Caption: There are 82 stage III samples (Table 1), from which 82 sDNBs were identified (**S10 Table**)  The genes of sDNB of every sample in stage III for THCA.(XLSX)  Click here for additional data file
Genes (20): ADORA2B, SYT12, CGB5, BMP1, VGLL1, MYF6, SLC34A2, KCNQ3, CDH3, GDF15, HOXC13, EPHB3, PRR15, TMPRSS6, PPP1R1B, SCEL, TMEM59L, APOH, GABRB2, UNC5CL

Column: pcbi.1005633.s012.xlsx-Table_S10-Unnamed_220
Caption: There are 82 stage III samples (Table 1), from which 82 sDNBs were identified (**S10 Table**)  The genes of sDNB of every sample in stage III for THCA.(XLSX)  Click here for additional data file
Genes (20): GAP43, STRA6, TACSTD2, CACNG4, FAXC, CATSPER1, SLC34A2, LRRK2, SPRR1A, KLK6, WFDC3, TMEM163, LY6D, ABCA12, ULBP2, PSG5, CSF3R, CST1, NECTIN4, P2RY6

Column: pcbi.1005633.s012.xlsx-Table_S10-Unnamed_221
Caption: There are 82 stage III samples (Table 1), from which 82 sDNBs were identified (**S10 Table**)  The genes of sDNB of every sample in stage III for THCA.(XLSX)  Click here for additional data file
Genes (19): INAVA, HMGA2, SLC34A2, MROH6, ASPN, PROC, NOX4, FIGNL2, PERM1, TMEM92, CCN4, KCNE5, LY6D, TMEM215, SIGLEC6, BEAN1, CRLF1, VTCN1, ASPHD1

Column: pcbi.1005633.s012.xlsx-Table_S10-Unnamed_222
Caption: There are 82 stage III samples (Table 1), from which 82 sDNBs were identified (**S10 Table**)  The genes of sDNB of every sample in stage III for THCA.(XLSX)  Click here for additional data file
Genes (18): ADAMTS14, KLK13, MFGE8, TCIM, GABRB2, EPHB3, SYT12, TMEM92, INA, GDF15, PLXNB3, DCSTAMP, RAET1G, SRPX2, SPOCK1, VCAN, ANXA8L1, ITGA2

Column: pcbi.1005633.s012.xlsx-Table_S10-Unnamed_223
Caption: There are 82 stage III samples (Table 1), from which 82 sDNBs were identified (**S10 Table**)  The genes of sDNB of every sample in stage III for THCA.(XLSX)  Click here for additional data file
Genes (19): GDF15, FOXA3, TCN1, RXRG, TACSTD2, HCN4, VGLL1, SACK1E, MGAT3, LIPH, LGALS7, ITGA2, GRHL3, MMP11, DOK7, KRT15, ACTBL2, RYR1, ELAVL4

Column: pcbi.1005633.s012.xlsx-Table_S10-Unnamed_224
Caption: There are 82 stage III samples (Table 1), from which 82 sDNBs were identified (**S10 Table**)  The genes of sDNB of every sample in stage III for THCA.(XLSX)  Click here for additional data file
Genes (20): TM4SF1, HMGA2, NLRP10, CCL13, PDZK1IP1, DCSTAMP, ENTPD1, TACSTD2, PLEKHS1, ADGRF4, SLC18A3, GABRB2, RXRG, CCR3, NEB, TMPRSS4, TNNI3, LIPH, ASPHD1, PTPRE

Column: pcbi.1005633.s012.xlsx-Table_S10-Unnamed_225
Caption: There are 82 stage III samples (Table 1), from which 82 sDNBs were identified (**S10 Table**)  The genes of sDNB of every sample in stage III for THCA.(XLSX)  Click here for additional data file
Genes (19): HMGA2, TMPRSS6, CACNG4, CDKN2A, COL5A2, SCEL, ULBP2, TMEM130, COL6A2, KCNQ3, LAMB3, RAET1E, DPP4, TTR, UNC5CL, PLK2, LGALS3, LIPH, TMPRSS4

Column: pcbi.1005633.s012.xlsx-Table_S10-Unnamed_226
Caption: There are 82 stage III samples (Table 1), from which 82 sDNBs were identified (**S10 Table**)  The genes of sDNB of every sample in stage III for THCA.(XLSX)  Click here for additional data file
Genes (20): KLHDC8A, SLC6A20, ACTBL2, CALML3, PLEKHN1, ABCA12, GABRB2, CST1, CELF4, PRR32, SYT12, OLAH, S100A7A, ST6GALNAC5, CDKN2B, CDH15, AHNAK2, EPHB3, CDH3, PDLIM4

Column: pcbi.1005633.s012.xlsx-Table_S10-Unnamed_227
Caption: There are 82 stage III samples (Table 1), from which 82 sDNBs were identified (**S10 Table**)  The genes of sDNB of every sample in stage III for THCA.(XLSX)  Click here for additional data file
Genes (18): COL7A1, CDKN2A, APLN, C6orf15, SERPINA1, MATN3, GJB3, GOLT1A, TLCD3B, MRC2, DLX3, CEACAM6, KLK7, COL11A1, EMILIN2, HPN, DPP4, REG1B

Column: pcbi.1005633.s012.xlsx-Table_S10-Unnamed_228
Caption: There are 82 stage III samples (Table 1), from which 82 sDNBs were identified (**S10 Table**)  The genes of sDNB of every sample in stage III for THCA.(XLSX)  Click here for additional data file
Genes (20): PRSS23, UBQLN4, SERPINB2, FOLH1, ELFN2, TMPRSS4, CCNA1, FN1, TGM5, LURAP1L, CLDN10, PLAU, CDH3, TBX15, LIPH, GABRA3, GBX2, NKD2, B3GNT3, ECM1

Column: pcbi.1005633.s012.xlsx-Table_S10-Unnamed_229
Caption: There are 82 stage III samples (Table 1), from which 82 sDNBs were identified (**S10 Table**)  The genes of sDNB of every sample in stage III for THCA.(XLSX)  Click here for additional data file
Genes (18): MRC2, SLC34A2, B3GNT3, SFN, GPR87, DHDH, EREG, FCGR2A, GJB3, ARSI, C1orf226, LIPH, IGFL2, C1QL2, LGALS4, MICAL2, TREM1, PROS1

Column: pcbi.1005633.s012.xlsx-Table_S10-Unnamed_230
Caption: There are 82 stage III samples (Table 1), from which 82 sDNBs were identified (**S10 Table**)  The genes of sDNB of every sample in stage III for THCA.(XLSX)  Click here for additional data file
Genes (17): PROS1, SPTBN2, GDF15, ITGB5, CLDN10, HMGA2, TACSTD2, BAIAP3, INAVA, SLC6A20, LGR5, SERPINB4, SLC6A14, RXRG, LPAR5, ICAM5, SPINK7

Column: pcbi.1005633.s012.xlsx-Table_S10-Unnamed_231
Caption: There are 82 stage III samples (Table 1), from which 82 sDNBs were identified (**S10 Table**)  The genes of sDNB of every sample in stage III for THCA.(XLSX)  Click here for additional data file
Genes (17): MEX3A, TMEM184A, FN1, CD1A, PHLDA3, PXDN, CXCL14, HRH1, SPTBN2, CD164L2, PPP1R1B, IL1RAP, GJB3, TMEM92, RIN1, HS6ST2, LAMC2

Column: pcbi.1005633.s012.xlsx-Table_S10-Unnamed_232
Caption: There are 82 stage III samples (Table 1), from which 82 sDNBs were identified (**S10 Table**)  The genes of sDNB of every sample in stage III for THCA.(XLSX)  Click here for additional data file
Genes (15): KLK7, IVL, DLGAP3, CLDN14, FN1, PDLIM4, SPTBN2, GALNT5, CLDN10, INAVA, PSG8, ANXA8L1, PROS1, TGM1, NAPRT

Column: pcbi.1005633.s012.xlsx-Table_S10-Unnamed_233
Caption: There are 82 stage III samples (Table 1), from which 82 sDNBs were identified (**S10 Table**)  The genes of sDNB of every sample in stage III for THCA.(XLSX)  Click here for additional data file
Genes (17): DDIT4L, IL1RAP, CACNG4, CDH3, MS4A15, TIMP1, GABRB2, NTRK3, ITGA3, ADGRE3, ST6GALNAC5, S100A11, HRG, SLC34A2, TMPRSS6, HLA-G, PITX1

Column: pcbi.1005633.s012.xlsx-Table_S10-Unnamed_234
Caption: There are 82 stage III samples (Table 1), from which 82 sDNBs were identified (**S10 Table**)  The genes of sDNB of every sample in stage III for THCA.(XLSX)  Click here for additional data file
Genes (13): GJB4, CHAT, PDZK1IP1, ENAH, TMEM79, DPP4, TMEM92, CYP2S1, GABRB2, CCL17, COL10A1, CTXN1, VGLL2

Column: pcbi.1005633.s012.xlsx-Table_S10-Unnamed_235
Caption: There are 82 stage III samples (Table 1), from which 82 sDNBs were identified (**S10 Table**)  The genes of sDNB of every sample in stage III for THCA.(XLSX)  Click here for additional data file
Genes (14): AQP9, SCEL, MISP, BNC1, XAGE1B, GABRB2, FUT9, SFTPB, S100A2, GJB4, KCNJ10, LIPH, SPOCK3, CYP1B1

Column: pcbi.1005633.s012.xlsx-Table_S10-Unnamed_236
Caption: There are 82 stage III samples (Table 1), from which 82 sDNBs were identified (**S10 Table**)  The genes of sDNB of every sample in stage III for THCA.(XLSX)  Click here for additional data file
Genes (14): EREG, ALOX5, TUSC3, PROS1, BNC1, COL5A3, SYN1, COL12A1, VTCN1, MXRA8, RDH5, LIPH, SDK1, RASGRF1

Column: pcbi.1005633.s012.xlsx-Table_S10-Unnamed_237
Caption: There are 82 stage III samples (Table 1), from which 82 sDNBs were identified (**S10 Table**)  The genes of sDNB of every sample in stage III for THCA.(XLSX)  Click here for additional data file
Genes (14): ADCY8, CD109, PLA2G4D, NECTIN4, TMPRSS6, LOXL2, NIPAL4, TNFRSF10C, CADPS, SMPX, PPP1R3G, B3GNT3, TMEM130, ST6GALNAC5

Column: pcbi.1005633.s012.xlsx-Table_S10-Unnamed_238
Caption: There are 82 stage III samples (Table 1), from which 82 sDNBs were identified (**S10 Table**)  The genes of sDNB of every sample in stage III for THCA.(XLSX)  Click here for additional data file
Genes (15): PLPPR3, MSLN, SDC3, TMEM92, CYSRT1, PLPPR1, FN1, FIBCD1, KRT6A, SOX11, VTCN1, TMPRSS6, HSPB3, TCHHL1, FXYD3

Column: pcbi.1005633.s012.xlsx-Table_S10-Unnamed_239
Caption: There are 82 stage III samples (Table 1), from which 82 sDNBs were identified (**S10 Table**)  The genes of sDNB of every sample in stage III for THCA.(XLSX)  Click here for additional data file
Genes (15): KPRP, PDLIM7, GJB3, SEZ6L2, DMBX1, HPSE2, SPARC, DERL3, STRA6, SPINK6, COL13A1, IGFL2, B3GNT3, CDH3, VGLL1

Column: pcbi.1005633.s012.xlsx-Table_S10-Unnamed_240
Caption: There are 82 stage III samples (Table 1), from which 82 sDNBs were identified (**S10 Table**)  The genes of sDNB of every sample in stage III for THCA.(XLSX)  Click here for additional data file
Genes (13): FAM178B, KRTAP12-1, KCNJ2, SYT8, TMPRSS4, LTBP1, MMP1, MROH6, CEND1, SLIT1, SYTL5, DMBX1, CDH6

Column: pcbi.1005633.s012.xlsx-Table_S10-Unnamed_241
Caption: There are 82 stage III samples (Table 1), from which 82 sDNBs were identified (**S10 Table**)  The genes of sDNB of every sample in stage III for THCA.(XLSX)  Click here for additional data file
Genes (11): MFGE8, LOXL2, C2orf81, GJB3, PLAU, CLDN10, PAX9, CST1, SHROOM4, ADAMTS2, ESPN

Column: pcbi.1005633.s012.xlsx-Table_S10-Unnamed_242
Caption: There are 82 stage III samples (Table 1), from which 82 sDNBs were identified (**S10 Table**)  The genes of sDNB of every sample in stage III for THCA.(XLSX)  Click here for additional data file
Genes (13): SLC27A6, CTSC, ST6GALNAC5, LRG1, C10orf90, SHH, GALE, ADAMTS14, SUN3, ARSI, PCDHGC5, B3GNT3, FAM178B

Column: pcbi.1005633.s012.xlsx-Table_S10-Unnamed_243
Caption: There are 82 stage III samples (Table 1), from which 82 sDNBs were identified (**S10 Table**)  The genes of sDNB of every sample in stage III for THCA.(XLSX)  Click here for additional data file
Genes (13): TAGLN3, ARSI, SFN, ASPHD1, S100A1, DSC3, PROS1, HMGA2, ITGA2, CYP26A1, DTX4, NECTIN4, IVL

Column: pcbi.1005633.s012.xlsx-Table_S10-Unnamed_244
Caption: There are 82 stage III samples (Table 1), from which 82 sDNBs were identified (**S10 Table**)  The genes of sDNB of every sample in stage III for THCA.(XLSX)  Click here for additional data file
Genes (14): PDLIM4, DRP2, KLK7, GRHL3, ITGA2, C19orf33, PRR15, TYRP1, SLC6A20, KRT81, PLCD1, TACSTD2, MMP11, CXCL1

Column: pcbi.1005633.s012.xlsx-Table_S10-Unnamed_245
Caption: There are 82 stage III samples (Table 1), from which 82 sDNBs were identified (**S10 Table**)  The genes of sDNB of every sample in stage III for THCA.(XLSX)  Click here for additional data file
Genes (14): STRA6, DMBX1, MELTF, ADAMTS14, TCIM, PPP1R3A, TMPRSS4, PRR23A, F2RL2, DIPK1B, LAMB3, FN1, COL6A5, KLK7

Column: pcbi.1005633.s012.xlsx-Table_S10-Unnamed_246
Caption: There are 82 stage III samples (Table 1), from which 82 sDNBs were identified (**S10 Table**)  The genes of sDNB of every sample in stage III for THCA.(XLSX)  Click here for additional data file
Genes (12): ACAN, TMEM92, SPTBN2, SPINT1, TINCR, RDH5, SLC34A2, VGLL1, KLK6, CYP2S1, PHACTR3, NRXN3

Column: pcbi.1005633.s012.xlsx-Table_S10-Unnamed_247
Caption: There are 82 stage III samples (Table 1), from which 82 sDNBs were identified (**S10 Table**)  The genes of sDNB of every sample in stage III for THCA.(XLSX)  Click here for additional data file
Genes (14): TMPRSS4, STRA6, IVL, ADCY8, UNC45B, UCN2, NECTIN4, TMPRSS6, ZPLD1, FIMP1, CLDN11, SLC18A3, LCE1C, CDH3

Column: pcbi.1005633.s012.xlsx-Table_S10-Unnamed_248
Caption: There are 82 stage III samples (Table 1), from which 82 sDNBs were identified (**S10 Table**)  The genes of sDNB of every sample in stage III for THCA.(XLSX)  Click here for additional data file
Genes (13): CCL11, VTCN1, LAD1, RAB34, NID1, CXCL8, CLDN10, SERPINA1, HCN4, PLEKHN1, TPSAB1, SLC18A3, B3GNT7

Column: pcbi.1005633.s012.xlsx-Table_S10-Unnamed_249
Caption: There are 82 stage III samples (Table 1), from which 82 sDNBs were identified (**S10 Table**)  The genes of sDNB of every sample in stage III for THCA.(XLSX)  Click here for additional data file
Genes (13): OR13A1, PPP1R1B, S100A5, SERPINA1, CSF2, TMEM92, PLAU, RASGRF1, EPHA10, HMGA2, KRT6A, RTBDN, ATP12A

Column: pcbi.1005633.s012.xlsx-Table_S10-Unnamed_250
Caption: There are 82 stage III samples (Table 1), from which 82 sDNBs were identified (**S10 Table**)  The genes of sDNB of every sample in stage III for THCA.(XLSX)  Click here for additional data file
Genes (13): CNGA3, PLAT, CST1, RASGRF1, MRC2, AMIGO2, TM4SF4, TGFBI, RXRG, PLEKHS1, MMP7, SPOCD1, REN

Column: pcbi.1005633.s012.xlsx-Table_S10-Unnamed_251
Caption: There are 82 stage III samples (Table 1), from which 82 sDNBs were identified (**S10 Table**)  The genes of sDNB of every sample in stage III for THCA.(XLSX)  Click here for additional data file
Genes (13): BRINP2, SRPX2, RAET1E, TMEM92, SLC34A2, ARSI, SPRR1B, PGLYRP4, FRMD5, DHRS3, FOXA3, ALDH3B1, TM4SF4

Column: pcbi.1005633.s012.xlsx-Table_S10-Unnamed_252
Caption: There are 82 stage III samples (Table 1), from which 82 sDNBs were identified (**S10 Table**)  The genes of sDNB of every sample in stage III for THCA.(XLSX)  Click here for additional data file
Genes (13): C19orf33, CHAT, GADL1, LIPH, CRLF2, SYTL5, TM4SF4, SCG5, AHNAK2, GPR87, CEACAM6, PLAU, LY6G6C

Column: pcbi.1005633.s012.xlsx-Table_S10-Unnamed_253
Caption: There are 82 stage III samples (Table 1), from which 82 sDNBs were identified (**S10 Table**)  The genes of sDNB of every sample in stage III for THCA.(XLSX)  Click here for additional data file
Genes (13): KRT16, C10orf67, FAM178B, CYP2S1, FN1, S100A7, STBD1, PROS1, ABCA12, TMEM52B, IGFL2, NSG1, SLC6A2

Column: pcbi.1005633.s012.xlsx-Table_S10-Unnamed_254
Caption: There are 82 stage III samples (Table 1), from which 82 sDNBs were identified (**S10 Table**)  The genes of sDNB of every sample in stage III for THCA.(XLSX)  Click here for additional data file
Genes (12): CLDN10, TMC7, SERPINA1, KLK6, HMGA2, SMIM24, SDK1, SERPINA11, INSM2, TTN, KLK7, SFN

Column: pcbi.1005633.s012.xlsx-Table_S10-Unnamed_255
Caption: There are 82 stage III samples (Table 1), from which 82 sDNBs were identified (**S10 Table**)  The genes of sDNB of every sample in stage III for THCA.(XLSX)  Click here for additional data file
Genes (12): TMPRSS6, CTXN1, S100A9, FAM178B, GOLT1A, ZG16B, NECTIN4, LIPH, SCEL, ARSI, C2orf81, PPP1R1B

Column: pcbi.1005633.s012.xlsx-Table_S10-Unnamed_256
Caption: There are 82 stage III samples (Table 1), from which 82 sDNBs were identified (**S10 Table**)  The genes of sDNB of every sample in stage III for THCA.(XLSX)  Click here for additional data file
Genes (12): CDKN2B, H2AC7, TMEM92, ITGB6, TUBB3, AHNAK2, PRR35, RIN1, OVCH2, DPP4, ECM1, FOXQ1

Column: pcbi.1005633.s012.xlsx-Table_S10-Unnamed_257
Caption: There are 82 stage III samples (Table 1), from which 82 sDNBs were identified (**S10 Table**)  The genes of sDNB of every sample in stage III for THCA.(XLSX)  Click here for additional data file
Genes (12): RNASE7, GRHL3, ACOT12, PLAU, LAMB3, SLC30A3, BCL2L1, SGCG, ST6GALNAC5, MAMLD1, INAVA, TCN2
